Paper: PMC5783509
Gene lists read by software from the paper's tables and supplementary files (Rummagene). Names were converted to human gene symbols, whatever the organism studied; row order is not kept.

Column: mmr-17-02-2907.nxml--Gene
Caption: Top 10 DEGs ranked by BC are listed in **Table I**  Top 10 genes ranked by betweenness centralityITGA4ATF2SOX2KRT31CUL2RPA1CALM1FUSAMOTL2RAC1
Genes (10): AMOTL2 ATF2 CALM1 CUL2 FUS ITGA4 KRT31 RAC1 RPA1 SOX2
